Paper: PMC5342763
Gene lists read by software from the paper's tables and supplementary files (Rummagene). Names were converted to human gene symbols, whatever the organism studied; row order is not kept.

Column: oncotarget-07-75585-s002.xlsx-Pattern_1_Up-Up-Supplementary_file_1_Expression_patterns_of_clustered_genes_in_LNCaP_cells_-DHT_and_LNCaP-Abl_cells
Caption: 6. Down in NED: downregulated during NED but restored in CRPC (Table 1 and **Supplementary File 1**)
Genes (199): SYNGR3, AMIGO2, ID3, SYNE1, LYPD6, NIPSNAP3B, MAPK10, POPDC1, KLHL1, MCTP1, FAM81B, MECOM, ADD2, DAB1, GCG, KLRG1, MED12L, PDE4DIP, IPCEF1, PLD1, ZBTB46, EBF1, TMEM229B, P3H2, GATA2, STAU2, SLC38A9, SHISA6, SDC2, SPINK2, NDP, RIMS1, SLC40A1, MRTFB, GALNT3, ID4, ROR2, SPECC1, CA13, F3, EPS8, CCNO, SUSD4, CHMP1B, DENND1B, ELAPOR1, CLDND2, CNIH3, PPFIA2, CRACDL, TSHZ3, RGS5, ZNF540, SANBR, CDK14, CD200, IKZF2, FRMD3, PDE4D, CCNG2, KLB, SYT1, SLC6A4, IL1RN, SOBP, TESK2, CCDC80, HIBADH, AUTS2, OPRK1, CADPS, MAP3K13, ID1, WDR49, STMN2, ATG3, ABLIM2, FSTL1, MATN2, NEK1, LTN1, SERPINH1, COLEC12, ADGRL3, ANKRD31, PLCH1, RLN2, ARHGEF40, RNF182, TPBG, DACH1, BARD1, ADRA2A, MARVELD2, GSAP, KHDRBS3, RTN4RL1, CIB2, SERPINI1, TENT5C, PCDH11Y, CDHR1, MYLK, HOXA10, DHRS13, ANTXR2, ZBTB20, TYRP1, PIK3CD, SLC44A1, LOXL2, SESN1, TSPAN8, TMEM144, ZMAT1, CYP39A1, SKAP2, IL1RAP, KALRN, NDUFAF4, TSPAN5, TMEM38B, KIAA0513, EPHX4, FCHSD2, BRDT, KCNU1, FOXN3, MID1, CCDC146, DNAH8, ANO4, PCDH11X, UGT2B15, HS3ST3B1, NEDD9, NPTN, CCDC14, HHAT, IGFBP3, ENPP4, GPER1, VAV3, JAKMIP1, PCED1B, ANKS1B, NOVA1, GRK5, AMACR, MSRB3, PECAM1, HECTD2, ACKR3, SELENBP1, SLC7A7, OPRL1, TMEM35A, FCGR2A, SVIP, NOL4L, CDKL5, GRB10, HOXA13, BFSP1, ERAP1, ADAMTS1, CLU, LYPD6B, NAPEPLD, SLC35F3, DNTT, EFHC2, SPATA45, WDR72, CNGA1, OCLN, SLC9B1, AIDA, SMIM3, PMP22, COL27A1, NAB1, SH3RF1, TMSB4X, DSE, SYTL2, CACNB2, AKR1C4, TGFBR3, TLL1, GBP3, CCDC85A, DNAI4, SLC44A3, GPC6, BMX, NKX3-2, PIWIL4, ZSWIM5

Column: oncotarget-07-75585-s002.xlsx-Pattern_2_Up-Down-Supplementary_file_1_Pattern_2_Genes_up-regulated_in_LNCaP-DHT_and_down-regulated_in_LNCaP-Abl_cells
Caption: 6. Down in NED: downregulated during NED but restored in CRPC (Table 1 and **Supplementary File 1**)
Genes (52): PCDHB5, GSDME, NXN, TMEM59L, TUBB6, ASZ1, MVP, RBP5, CLSTN3, TNFRSF19, LAMB1, STXBP5L, CCDC83, PCDHB11, PCDHB14, SLITRK3, SLC16A2, VANGL2, C16orf89, CD24, MAN1A1, FRMD6, GPC1, VCX2, CHST15, NAP1L3, BCHE, CDH3, MDK, APLP1, CTTNBP2, ADORA2A, CACNB3, PLPPR2, MBOAT1, CBLN2, ADAM2, SCN4B, PCDHB10, TMSB10, MAP1B, ORAI3, SUSD2, HOXC9, CYP1A1, OPTN, LUZP2, AKR1C3, TIMP2, PEBP4, EPHA7, KIF3C

Column: oncotarget-07-75585-s002.xlsx-Pattern_3_Up_during_NED-Supplementary_file_1_Pattern_3_Genes_upregulated_in_LNCaP-DHT
Caption: 6. Down in NED: downregulated during NED but restored in CRPC (Table 1 and **Supplementary File 1**)
Genes (410): P2RX6, SLIT1, BDH2, GRIK2, OCA2, REEP1, EPB41L1, CACNA1C, RAB37, LRRC4C, ACACB, PTPRB, DCDC2, CA12, PRR29, NFAM1, STK3, GRIK1, ANK3, HYAL1, SLC37A1, TNIK, APOBEC3C, SMAD3, PPEF1, DENND2B, ECE2, KLHL32, LY6G5C, PCDHB9, ST18, TNFSF13, CLIP2, CCNJL, ZNF713, CPE, B3GALT4, NALF1, SUSD6, COBL, F2R, STMN3, FBXO2, CHRD, EBF4, TFF3, BHLHE41, PAGE4, LTBP1, PRKG2, DISC1, NTN4, APBA1, NTF4, IL1B, COLQ, TSPYL5, RANBP3L, PRELID2, NHLRC4, XKR6, ZBTB34, RBFOX1, VPS37D, ABTB1, ABHD15, BMERB1, GPR137C, PSG1, SLC17A4, HIVEP3, PHLDB1, CFAP69, C1QTNF3, MME, ETNK2, SERAC1, SRCIN1, GLRX, PLXNA3, VIPR2, ITGBL1, AEBP1, NSG1, PTPRK, DUSP19, PADI1, ZFHX4, LASP1, TMEM150C, FMO4, HOXC13, ZNF594, PABPC5, SALL4, OIT3, CFHR4, PCDHB8, INSL6, ANO10, PIGZ, NFE2, BMF, MYLK4, GPR143, TMCC2, ZNF462, DDIT4L, MTURN, PSORS1C1, MOB3C, UNC5B, ZNF117, PGAP1, MAN1C1, ITGA1, MAMDC2, WNT2B, CHRNA3, SLC12A6, SMARCD3, MTSS1, DIPK2B, ITPKA, SQOR, NINL, RNF43, SLC22A15, PCDHGA8, FAM135A, RAI2, SELL, ZNF711, ZSWIM6, SAMD12, SGMS1, GASK1B, RGL1, MDGA1, BDNF, DMRTC1, TMEM86A, TMEM158, ZNF385B, C1R, PCDHA1, MAMLD1, TRPC1, TNS2, KMT2C, FAM43B, GRK4, ANO2, TTR, PGAP4, FAM222B, ENTREP2, SCUBE2, LEPR, SHC4, CFAP52, VCY, SPTAN1, SSBP2, PCDHB16, HACD1, HOXC4, PIK3IP1, RCAN2, GPRC5C, CCDC178, RCOR2, GPLD1, LMOD3, PCBP4, IRX3, ATP2B1, PLEKHB1, SERPINB5, SRGAP3, EFR3B, OSBPL7, EMCN, NMNAT2, CYB561A3, SLC25A29, VSTM2L, HS6ST2, CHGA, LRRC2, CPAMD8, FAM110C, FLT3, P2RX7, DLG2, HOXC8, CLUL1, RHOBTB1, ITGB2, ARL15, INSL5, ZFTA, USP54, KCNMB4, UBA7, PTPRR, KANK4, MYO1D, CFAP68, SALL2, C1QTNF6, GRB14, ZNF677, LIMS2, CRYM, PCSK5, CNBD1, REEP2, ADGRG6, GPA33, PBX1, SERHL2, ST8SIA4, PLEKHA2, AMIGO3, FNDC11, ANTXR1, PRKN, PLEK, ERICH5, RIMBP3, LPCAT4, KCNK13, TAL2, IQCN, SH2D3C, EXD3, BEND6, LGI4, DEFB126, MACIR, BEND5, LRRC15, DDAH2, UXT, FBP1, ABCC11, THBS4, AICDA, ZNF750, IL17D, SP5, SORL1, NBEA, CDC42EP3, LOC728392, TULP4, C17orf78, SLC52A3, FBXL7, STBD1, SLC39A8, RET, LINGO2, ABCG1, PNMA2, ADAM20, PRPH, TFEB, LURAP1L, RIGI, TUBB3, CYP4Z1, ITGB4, ST7, SAG, ZBTB46, FZD3, DOK4, PITX1, GMFG, ZNF703, CACNA1G, RSPH4A, PGM2L1, ZBTB43, HTRA1, GAB3, ZYG11A, ITGA3, PPP1R18, TAFA2, MET, MAPRE2, NRXN2, AKR1C1, FNDC5, TRPS1, LMO7, IFI27L2, ABCC8, PCDHB15, DPYSL2, COMP, PLXND1, BTD, ARHGAP20, SLC45A1, GARNL3, HHIPL1, SLC4A11, MCAM, AHNAK, FOSL2, PBXIP1, CDKN2B, GRAMD1C, ARHGAP32, FLOT2, MTMR10, SMCO3, FHOD3, SLC25A18, HACL1, ARRDC3, EPB41L4B, ABCA1, CADM2, MFSD6, CDH18, EFNB3, ZNF492, LEF1, PLA2G2A, HES7, FGF7, EBF3, SHISA3, PROS1, CRABP1, BCO2, MAP6, CITED2, ACKR5, CFAP74, MAGI3, DDR1, RALGPS1, RIT2, EPHB6, MAB21L4, CMTM3, NR4A2, TMPRSS6, MYOZ3, CHD6, SLC22A8, EFHD1, VWDE, KIAA0408, GALNT12, EML5, UMODL1, SLC30A10, RHBDL2, BARX1, IL4R, SDC4, EDN2, CCDC69, STAC, FZD2, GPR161, DMKN, PLCG2, NRG3, RIMS3, MRC2, MYOZ1, DDC, FNDC4, ACP3, ADGRV1, USP11, MBD5, TARS3, SHF, SLCO5A1, DZIP1L, PCARE, GNG4, CERCAM, KCTD16, SESN3, CSMD1, BANK1, SI, FN1, ST3GAL5, CAPS2, PCDHB6, EXTL1, LPCAT3, TRIM34, CDK17, SPTLC3, SEMA5B, FRY, ARHGAP27, EMID1

Column: oncotarget-07-75585-s002.xlsx-Pattern_4_Down-Down-Supplementary_file_1_Pattern_4_Genes_down-regulated_in_LNCaP-DHT_and_in_LNCaP-Abl_cells
Caption: 6. Down in NED: downregulated during NED but restored in CRPC (Table 1 and **Supplementary File 1**)
Genes (17): STEAP3, S100P, MGLL, SLPI, CEL, FAM43A, AZGP1, SERPINA3, COXFA4L2, DIO3, TNFSF10, LCN2, H4C1, PLOD2, SIPA1L2, FSIP1, DUSP4

Column: oncotarget-07-75585-s002.xlsx-Pattern_5_Down-Up-Supplementary_file_1_Pattern_5_Genes_down-regulated_in_LNCaP-DHT_and_in_LNCaP-Abl_cells
Caption: 6. Down in NED: downregulated during NED but restored in CRPC (Table 1 and **Supplementary File 1**)
Genes (224): ORC6, CEBPB, TRIL, DEPDC1, BUB1B, NCAPG, ARHGAP11A, MTHFD1L, SACK1D, TTK, ZNF367, H1-5, CCNB2, ELOVL5, TAP2, RTKN2, CCNA2, DIAPH3, ORC1, APOBEC3B, ASNS, FEN1, PLIN2, RFC3, GRIN2A, CIT, CKS1B, DAPL1, HLA-DRB4, SPC25, RBM24, ELOVL2, ADTRP, POLQ, ZWILCH, PARPBP, CHEK1, ESCO2, NUP58, PCLAF, E2F7, STIL, HSD3B2, UCK2, CENPU, DDIAS, PKMYT1, E2F2, IARS1, CDC45, NEIL3, CDCA5, CDK6, POC1A, HJURP, TYMS, CFAP91, CHCHD4, SLC7A11, WRAP53, STING1, ESPL1, EME1, SIRPD, TCF19, CDCA7, BRCA1, BRIP1, HMMR, HMGB2, MAT1A, PRDX4, LAMA3, CENPK, HELLS, TK1, BUB1, PIMREG, WDHD1, PSMC3IP, SKA3, ZWINT, SGO1, CEP152, CIP2A, FERMT1, BLM, RHEBL1, CFAP43, KCNT1, KLK5, UBE2T, CDCA4, CDT1, CENPN, C5orf34, HERC3, KIF4A, ATAD2, KLK2, C9orf40, KLK15, CEP55, CMTM7, EIF4EBP1, IQGAP3, HASPIN, PIF1, GINS2, MCM3, SHCBP1, GINS3, SMC4, E2F8, RAB36, TOP2A, FAM174B, POLE2, LRRC4B, OR51E2, KIF2C, PSAT1, DTL, RRM2, MCM2, ABLIM2, KCNMA1, KIF15, THUMPD2, XPOT, KNL1, CLSPN, KIF20A, EGF, NDC80, FAM111B, EXO1, WWTR1, NUSAP1, KIF14, BCL11B, LRFN2, ASF1B, STC2, CENPH, CNTNAP2, PBK, BHLHE40, CENPF, SPC24, EZH2, OIP5, DSCC1, NEK2, MAD2L1, MELK, ARHGEF39, BRCA2, CENPM, NEURL1B, IRS1, CDKN3, TRIB3, KIF23, GINS4, SKA1, CENPA, PRIM2, BTN3A2, CENPE, MTFR2, UHRF1, CCDC150, ASPM, KNTC1, PRIM1, MYBL1, GTSE1, DEPDC1B, XRCC3, MCM5, RAD51, ANLN, ANKRD29, TMPO, CDCA3, EXOSC8, DBP, TICRR, RFC4, RAD51AP1, UBE2C, MLKL, STOM, STK17B, FANCA, RCN1, KIF11, PLCE1, MKI67, SH2D1A, WDR62, RAD54L, E2F1, AURKA, RBM33, LONRF3, MND1, MCM10, POLA2, KIF22, CDC25C, SYCE2, MTFP1, PLK4, FANCI, NUF2, CD55, MCM4, TROAP, INPP4B, AGBL1, MNS1, SLC1A5

Column: oncotarget-07-75585-s002.xlsx-Pattern_6_Down_during_NED-Supplementary_file_1_Pattern_6_Genes_down-regulated_in_LNCaP-DHT
Caption: 6. Down in NED: downregulated during NED but restored in CRPC (Table 1 and **Supplementary File 1**)
Genes (225): ADAM7, POU2F2, LPAR3, CTH, PRSS2, GPR158, P2RX5, SLC25A33, SLC49A3, C2orf72, DCAF4L2, PSG11, OR51I2, LRG1, H2AC16, NMUR1, BMPR1B, FUT6, FKBP5, CCDC88B, FAM186A, PNKD, MEGF11, FUT3, ECE2, SERPINF2, ADH1A, NPPC, PPP1R14D, FCAMR, H4C13, LGALS8, LOXL3, CSKMT, FXYD3, GATD3, PTGER4, KRTAP10-12, LY96, TBX15, KLHDC7B, ASPN, H3C2, LAT2, FCRL3, ARMCX4, LAMA1, FGFR3, ATP10A, CLEC1A, MPP4, VWA5B1, TM4SF5, NKX3-1, NNMT, GAL, AQP12A, ACSM3, DOCK8, PDIA5, ACSS3, TRIM49, TGM1, DERL3, TM4SF1, FGF21, GP6, TREH, DGKB, KLF4, MAF, SLC35A4, PLIN5, CSRP2, TRIM48, ANGPT2, YARS1, NBR1, SERPINI2, SERPINA9, GRPR, HPGD, PPFIBP2, LRRIQ1, SPOCK1, HS1BP3, DOK3, MROH1, KLK4, SLC6A9, HYDIN, PCK2, TTC29, H4C2, RASSF1, ICAM5, NCALD, ST6GALNAC1, CNGB3, MUC4, ATP2C2, ABCC4, SLC22A11, CLCA4, DDIT3, ADAMTSL1, TERT, FHDC1, CNTNAP3, SPRR4, TAF4B, TNS4, RNLS, OAF, HHIPL2, SNCA, MT1G, PTCRA, VGF, APLN, MAK, AADAT, DLX2, HES6, RARRES2, TRPM8, SLC25A19, OAT, PRSS1, TMEM150B, SLC26A8, CD209, GHRHR, H4C4, CAB39L, TAC4, TMPRSS2, AUNIP, CDKN1A, TUBA3D, CDH26, FJX1, FNDC1, ADARB2, LAMC3, OTULIN, ANK1, DDB2, GLRX2, ABHD2, CD33, SLC43A1, STK39, PDE2A, TTN, ESPN, SLC19A3, C3, OR7A10, H2AC13, REEP4, GADD45A, KLF7, MROH2A, TMEM121B, KRT19, TARP, ATF3, SPATA18, TNFAIP2, TCHH, TRIM7, STUM, KIF9, IRS2, DLX1, GGCT, KLK3, PLA2G5, KL, LRRC32, RASGRF1, CFAP58, PTN, GPR19, CUX2, HEG1, RGS16, CPXM2, FIBIN, HOMER2, ARSG, MUC6, HK2, VEGFA, WDR54, PRSS3, PRAG1, SOHLH1, DOCK11, EXOSC5, HDAC4, NR5A1, TAGLN3, RADIL, SLC45A3, VGLL1, PNLIPRP3, SCRG1, PRDM9, SERPIND1, SPATA31H1, MOCOS, ADRB2, SULF2, MYC, GRIK3, KIF24, ORM1, KNG1, PNLIP, KISS1R, F5, PGC, TNFAIP8
